Paper: PMC9411967
Gene lists read by software from the paper's tables and supplementary files (Rummagene). Names were converted to human gene symbols, whatever the organism studied; row order is not kept.

Column: fchem-10-948217.nxml--HDACs_class
Caption: shown in Table 1. The IC50 values of each HDACIs have been shown in **Table 2**  IC50 values of HDACs inhibitionClass IHDAC2HDAC3HDAC8Class IIHDAC5HDAC6HDAC7HDAC9HDAC10Class IV
Genes (8): HDAC10 HDAC2 HDAC3 HDAC5 HDAC6 HDAC7 HDAC8 HDAC9
